Paper: PMC5666606
Gene lists read by software from the paper's tables and supplementary files (Rummagene). Names were converted to human gene symbols, whatever the organism studied; row order is not kept.

Column: EMBJ-36-3232-s003.xlsx-Table_EV1-Unnamed_1
Genes (70): PRDM16, SEC24C, CSNK2A2, RBPJ, APOBEC3C, RNH1, HNRNPDL, DYNLT3, TRIM27, DAPP1, SEC23A, YAE1, LGALS1, CAVIN1, MTPN, DPF2, CAPN2, FRYL, CIAO2B, PDCD6, AGO1, CAV1, UXT, TRIP12, GYS1, RTCB, TNRC6A, SAMD1, AGO2, AGO3, SMARCD2, GRB2, TTN, DNAJC13, TIMP2, FBXO42, SNX9, TMEM33, DUSP11, CSNK2B, APOBEC3B, ZNF268, OGDH, NRP1, SMARCB1, MAP1A, SDHB, DNAJC10, SERPINB2, SMAD9, POLR2G, RNGTT, H4C7, NOTCH2, L3MBTL3, ACP1, PALM2AKAP2, HP, ARID1A, STON2, SMARCA2, JMJD1C, KIAA1217, TIAL1, SPEN, RNMT, SEC24B, FAM120A, NAMPT, ASCC3
